Source: Rummagene, which extracts columns of genes from supplementary tables. Genes are given as human symbols even where the study used another organism, and not in the table's order.

Genes (8): C12orf57 C2 C3 C4A C5 C6 C7 C9
Column: aac.00776-22-s0002.xlsx-final_table-Hsp60_cluster

Paper: PMC9664853
